Source: Rummagene, which extracts columns of genes from supplementary tables. Genes are given as human symbols even where the study used another organism, and not in the table's order.

Genes (7): ATF3 ATF4 CEBPA DDIT3 FOS JDP2 MAF
Column: ijms-24-17423.nxml--Transcription_Factor
Caption: of some known ISR transcription factors and their partners in senescence is presented in **Table 1**  Impact of ATF4 dimerization partners on senescenceATF4CHOPNRF2ATF3ATF3 knockdown results in aggravated senescence in macrophages exposed to Pseudomonas aeruginosaAggravation of acrylamide-induced senescence by upregulation of p53 and p21 pro-senescent proteins in macrophagesUpregulation of pro-senescence protein p16 in oxidative stress induces senescence in MEFsCEBPAJDP2FOSNot statedMAF

Paper: PMC10743681
